Source: Rummagene, which extracts columns of genes from supplementary tables. Genes are given as human symbols even where the study used another organism, and not in the table's order.

Genes (684): ECHS1, RTP4, GSK3A, SLC1A7, KMT5B, ZNF653, SEC61A1, SMIM29, WDR89, THADA, EPHX4, FAM120C, INTS14, ADAM10, BANP, HLX, MRPS28, IRS2, LOXHD1, TXN2, SPON2, B3GAT1, TTC38, DAPK3, MBOAT7, PTGDS, TMEM169, FUT7, SRCIN1, THOP1, TNNT1, RMDN3, PRKACB, SPINT2, PES1, TPRN, H4C3, RAB9A, ARFGAP1, ARPC5L, GRIP2, CST7, ERCC6L2, ATF1, HCST, ADA, C12orf75, RAD21L1, NDST2, SLC18B1, CXCR2, SPN, DLST, HOOK3, CELF1, TMEM45A, PTGDR, BNC2, CDK5, AMBRA1, TRAPPC3, HYLS1, CMKLR1, RASGRP4, SLC25A10, SH2D1B, STIL, KPTN, CCL4L2, PCDH9, RASA2, NAA50, TRPC1, ZNF407, PURB, ZNF232, NABP2, KDM5A, NAP1L5, SIRPG, PIBF1, RORA, TOGARAM2, HSP90AB1, GNLY, PHLDB2, UBE2E2, HENMT1, OTOF, CTSW, PRF1, NUP153, RTN3, AHR, GORAB, COCH, EPDR1, ACOX2, PUM1, PBDC1, METTL21A, WDR18, KIR2DL1, S1PR5, MBTPS1, SLC26A11, CLIC3, MICAL2, CD226, IQSEC3, DTHD1, SLCO4C1, PBX2, RDH10, LTV1, TOP1MT, SP3, ABHD12, HOPX, ZNF226, SLC20A1, SOS1, RETN, CLIP4, TTC9C, NBPF14, NMUR1, DACT1, TMEM43, GAB3, SERPINB9, GPR141, ATXN1, POC1B, ZFP30, TMEM184B, IGFBP4, LCP2, SLC25A6, ZCCHC24, DOCK11, HMBS, FOXRED1, GRK5, IL2RB, ARNT, USH1G, GLCCI1, INTS1, TTLL12, WNT10A, RNF144B, COX20, RBBP9, GALNT10, BRD3OS, TXNDC16, CDK14, MMADHC, SMAD7, ADRB2, CEP63, CIAO3, MPP7, PDE4DIP, FBXO3, TXNL4A, RAB28, CEP250, KIR2DL4, PTPRM, ZER1, SAMD3, KIR3DL3, DDB1, IFNG, PLEKHF1, FSD1, ERP29, CLIP1, FIG4, ELK4, RCC1, GOLPH3L, GABPB1, DHRS3, NLK, ARHGAP45, SLC24A1, ANKRD40, CCT5, ZNF415, MPLKIP, RPS18, PRDM8, MED27, DNAAF5, ZBTB38, DMAP1, TMEM273, FANCE, CACNA1S, ST6GALNAC4, AGPAT2, ASAH2B, CCNL2, NFE2L2, SLC25A26, EHD4, UBE2W, FCRL6, PDGFD, CAPZA1, FRMPD3, ZNF516, ADAM15, GPD1L, CLK1, ATAD3B, SAR1B, TBC1D31, CNRIP1, RCN2, PURA, MTHFD1L, GIMAP6, ICAM3, FUBP1, ANO8, CSGALNACT2, GATC, CYP2S1, KIR2DS5, PXMP4, KLF3, EHD3, NKG7, FOXO3, ST14, ETHE1, GEMIN4, TMEM131L, ENPP4, ZNF706, GOLGA5, PPM1F, NUDC, DRC2, PRPF38B, FCRLB, SHKBP1, SLC8A1, PIWIL4, NUAK1, MORN3, MRS2, MAP3K14, SNRNP27, HADHA, PCED1A, RAP1B, FTSJ3, DLAT, NDUFS7, ZNF683, PCBP2, VAV2, PUS7, MAN2B1, GNPTAB, OR2A42, SDHD, INPPL1, CCNA2, IFI16, TMEM170B, DHX34, MIB2, BPI, ZNF429, ADGRG5, KLRC1, GRB10, RRAS2, NDST1, CTNNB1, PAN3, C8orf48, CANX, CDRT4, CMC4, BRD9, EPHA1, AP1G1, SPA17, POMC, AXIN1, FAS, VAMP8, MUC6, APOBR, KCNH8, BOK, NONO, MXRA7, JAK1, CTSF, TTLL4, C1orf21, YAE1, DOCK2, MOCS1, UBTD1, TPD52L2, ZNF671, ARL4C, ARAP3, KDM3B, NCR3, TPST2, KIF21B, PPP2R5D, SERPINA10, RAP1GAP2, RNF138, TRAPPC10, UBE2E3, ZNF282, PDXK, ATAD1, U2SURP, FAM234A, MFN2, NFKBIA, ZNF254, DDX19B, ANKDD1A, PI16, EIF2B2, DIPK1B, KMT2C, PHRF1, STK11, DDX20, DVL1, MAP2K5, SCAP, SND1, MGA, DDI2, NFKB1, KLRB1, GOT2, CPT1B, RSBN1L, EMILIN2, KLRC3, FXYD1, TRIM28, EDEM3, PALS1, ATL2, NCALD, ARSK, GZMH, CCZ1, RANBP2, SAFB, NFKB2, C1orf115, CASK, ASCL2, MVP, GOLGA2, RPS6KB1, TARP, PTPN4, PEX6, GSR, MYB, NFYB, GZMB, ELK1, KCTD10, ZNF433, SPRING1, SRRD, PDZD4, CEACAM4, MT-ND5, SH2D3A, COLQ, BRD10, SLC39A9, GPR19, PRSS57, ERBB2, SOCS4, APOBEC3G, TTC16, RBM48, HERC3, PDGFRB, OXCT1, TECPR1, MPDU1, PRMT5, LYRM4, KLRG1, PIK3CA, TCEAL4, SH3BP4, RPN1, CAMKK2, TFPT, ADAMTS1, SLC4A4, ZNF345, AGAP3, PDE4B, GNA11, IRAK3, ASAP1, FOXRED2, OTOGL, LAMTOR4, STAT4, SOAT1, PTCH1, PDE6G, GBP5, KIR3DL2, RNF169, RIN1, MCEMP1, HARS2, ZSCAN9, HLA-C, OTUB1, GGA3, LAIR2, SPIDR, OSER1, NRM, KIR3DL1, TMEM168, GNPTG, ZNF791, CDKAL1, PAQR7, C17orf67, PPTC7, ERCC1, PPM1H, ABCA1, KIR2DS2, TPM4, CD160, WDR90, AKR1C3, ZNF33A, ZUP1, TEX2, KBTBD11, MPZL2, TLR9, PIGS, COQ6, NCBP2, ENPP5, KMT2E, NAXD, MET, ABHD17A, POGZ, PSMG2, STARD3NL, TTC13, TXNRD2, HSPA13, DLL1, TRMT1, KCNK17, TREM1, ADGRG1, GFI1, TIPIN, SRGAP3, CTSB, GTF2H1, TTC7A, DENND1A, CD164, UNC45A, CCR9, ENG, CELSR3, ACP4, ZNF776, ABHD17C, KIF2A, HES6, ITPK1, CCND1, LYAR, SCP2, BAP1, RTL6, RSL1D1, KLRF1, BIN2, RAB33A, DCAF5, LPAR5, MFN1, GCLM, DCHS1, VARS2, MARCKSL1, NPRL2, PIAS3, TMEM14C, CCL4, FEZ1, PLIN2, LIAT1, PPP1R18, TSPOAP1, MAX, GPR146, FAN1, GRAMD4, L3MBTL2, VCP, TMEM120A, SUMF1, PSENEN, NECAP2, ENGASE, TMEM256, TNIK, LMNA, LIN7C, TMEM200A, PLP2, PGP, RPL23A, ZNF679, KLRD1, CENPH, CERCAM, METTL18, POLR3F, LONP1, MLLT11, FGFBP2, MMP23B, PPP6R3, SP4, STK11IP, TAOK1, TRIM5, FAM53C, RBM26, ANKRD39, FKBP1B, AP2M1, TMUB1, PJA1, IRX3, ABCB1, LITAF, KRCC1, USF1, PRSS23, BHLHE40, PPP1R35, RHOC, EPG5, TP53INP2, DRC9, HAUS4, MXI1, AGAP1, TATDN3, NPY5R, TXNL1, ANO10, GANAB, LMNB2, SLC12A4, CAPN12, NOP16, GZMA, G2E3, TRIM37, NHLRC4, SELL, ARL4A, PSMA3, CD99, GZMM, PPP1R12A, PRR5L, RSAD2, FCER1A, UCP3, LRRC40, BDP1, PPFIBP2, DNASE1L3, SEH1L, UFM1, TPCN2, TMEM87B, WFS1, FAM114A2, RRP7A, DLG4, ALG11, ADORA3, PPP2R2B, CNOT3, TBCB, POLE2, BABAM1, TRIM23, POMP, CX3CR1, SBK1, SCD5, RAB37, FNDC3B, ZNF543, SOX13, CDCA4, PCIF1, DUSP11, FSCN1, AGO1, CARMIL1, ZNF579, SREBF2, AKR1C4, ANAPC1, IRF8, ELOVL6, STK39, PCNX1, SDC1, SLC35A5, TMED3, CCDC146, NBPF1, ITCH, GPR68, RRP1, HAUS7, CLDND2, MEX3C, NCAM1, HTRA2, IL18RAP, PPP1R27, NLRP1, MEN1, NCKAP5L, EFHD2, GPR65, ALDH2, PRKDC, SDAD1, PYHIN1, ADSL, INSIG1, RNASE6, PRAF2, RABL6, VENTX, LARS1, ABI3, FAM8A1, ZDHHC12, IL3RA
Column: 12263_2019_654_MOESM1_ESM.xlsx-Sheet1-Suplementary_table_1_-_genes_that_were_differently_expressed_p_0_05_after_intake_of_protein_LogFoldChange_is_calculated_by_substracting_Log2_ratios
Caption: Microarray hybridization was performed on mRNA from PBMCs collected at baseline and after **1**  Additional file 1: Table S1. Genes that were differently expressed (p<0.05) after intake of protein. LogFoldChange is calculated by substracting Log2 ratios

Genes (5): S1PR5, HBG2, ANO8, ZNF543, KDM5A
Column: 12263_2019_Article_654.nxml--Gene_symbol
Caption: group (Table 3), and seven gene transcripts were changed in the carbohydrate group (Table **4**)  Genes significantly regulated after intake of carbohydrates (FDR, q < 0.25)MICA/BZNF543PRL23AANO8KDM5AHBG2S1PR5

Genes (35): RPL23A, EHD4, DACT1, PES1, NBPF14, GRIP2, FIG4, S1PR5, METTL21A, FCRLB, ZCCHC24, BDP1, ZNF282, ANO8, NDUFS7, ZNF791, PTPRM, KDM5A, MTHFD1L, PPP2R5D, DCHS1, FCER1A, HARS2, PLP2, FTSJ3, ABCA1, TMUB1, GALNT10, INSIG1, SLC1A7, CMC4, VAMP8, NBPF1, ZNF543, WDR89
Column: 12263_2019_654_MOESM3_ESM.xlsx-Sheet1-Supplemenary_table3_-_overlapping_genes_regulated_in_the_protein_and_carbohydrate_groups-those_in_bold_were_regulated_in_opposite_direction
Caption: subjects included. From the 48,000 probe sets present at the HumanHT-12 v4 microarray chip, 12,1**3**  Additional file 3: Table S3. Overlapping genes regulated in the protein and carbohydrate groups-those in bold were regulated in opposite direction

Paper: PMC6883584
